Paper: PMC9942993 (part 1 of 3)
Source: Rummagene, which extracts columns of genes from supplementary tables. Genes are given as human symbols even where the study used another organism, and not in the table's order.

Column: pone.0281645.s005.xlsx-Cox_reg_T-stage_Gleason_Exp-ENSEMBL
Caption: predictors of risk of disease progression before correction for multiple testing (Tables 1 and **S4**)  Association with progression free survival.(XLSX)  Click here for additional data file
Genes (529): A1CF, ABCA1, ABCC11, ABCC5, ABTB1, ACE, ACP4, ACRBP, ACSL3, ACSM1, ADAM7, ADAMTSL1, ADCY2, ADCY7, ADGRB2, ADGRD1, ADGRF1, ADGRF5, ADGRG6, ADH1C, ADTRP, AFF3, AFP, AGBL1, AGR3, AIFM3, AKR1C3, ALB, ALDH1A3, ALOX12B, ALS2CL, ALX4, AMACR, AMIGO2, AMPH, ANKRD22, APELA, APOH, APOL4, ASIC1, ASPHD2, ASS1, ASZ1, ATOH1, ATOH8, ATP11C, ATP2B4, AZGP1, B3GALT5, B3GNT6, BASP1, BBC3, BCHE, BCL11A, BCORL1, BEAN1, BEX4, BHLHA15, BIRC3, BLNK, BMP2, BNIP5, BTN3A1, BTN3A2, BTN3A3, C10orf143, C12orf60, C14orf93, C16orf89, C17orf113, C1QTNF6, C1orf87, C22orf42, C2CD4C, CA11, CA8, CACNA1S, CALCOCO1, CALHM4, CAMK2N1, CAV1, CCDC160, CCDC28A, CCDC83, CCN5, CCNG2, CCR5, CCT6B, CD109, CD200, CD83, CDC14A, CDH10, CDH17, CDK6, CEACAM1, CEMIP, CFAP251, CIMIP2B, CLU, CNTFR, COL14A1, COL16A1, COL27A1, COL28A1, COL4A3, COXFA4L3, CPED1, CPM, CPNE9, CRISPLD1, CRYM, CST4, CTSF, CXCL11, CXCL8, CYBRD1, CYP4F12, DACH1, DACT2, DAPK2, DBI, DDC, DDIT4, DDN, DHRS2, DHRS9, DIO1, DISP2, DNAI4, DOC2A, DOCK11, DRAM1, DSC1, DUSP5, EAF2, EDN2, EFNB3, EHHADH, ELF5, ELMO1, EMID1, EMP1, EPHB6, ERP27, EVX1, F5, FABP5, FAM229B, FASN, FBN1, FBXO2, FCGBP, FCGRT, FDFT1, FEZ1, FKBP1B, FKBP5, FN1, FNDC11, FOLH1, FOXO4, FREM2, FSD1, GALNT6, GAS2L2, GASK1A, GCNT3, GDAP1L1, GDF15, GIMAP2, GIMAP6, GLS2, GNB4, GNE, GNG2, GP2, GPC6, GPER1, GPR149, GPR162, GPR75, GPR85, GPRC5D, GPX2, GPX3, GRAMD1C, GRB10, GRIA2, GSN, GTF2IRD2B, GUCA2A, H1-2, H2AC6, H2AJ, H2BC11, H2BC21, HABP2, HDAC9, HEG1, HERC3, HES1, HIPK2, HK2, HOXC9, HS3ST3B1, HSD17B14, HTRA1, ID1, ID3, IFITM3, IGFBP3, IHH, IL20RA, IL2RG, INHBA, IRF1, IRF8, ITM2A, IYD, JAK3, KCNA2, KCNAB2, KCNB1, KCNK15, KDELR3, KLHDC8A, KLHL24, KRT14, KRT15, KRT2, KRT36, LAMA1, LAMC2, LASP1, LDAF1, LDLRAD1, LIFR, LIPM, LMNTD1, LMTK1, LRATD1, LRRC2, LRRC36, LRRC4, LRRN1, LRRN2, LRTM2, LTBP1, LTF, LUM, LURAP1L, LUZP2, LYRM9, LYZ, MAB21L4, MAF, MAN1A1, MAP2, MAP3K6, MARCHF11, MATN2, MB, MBOAT2, MCAM, MED12L, MEP1A, MET, MGP, MICAL1, MLIP, MMP10, MR1, MSRB3, MUC13, MUCL1, MXI1, MYH13, MYO1E, MYO7A, MYZAP, N4BP2L1, NAV1, NCAPD3, NECTIN4, NEURL1, NEURL3, NFATC4, NFKB2, NFKBIA, NIPSNAP3B, NNMT, NOS1, NOSTRIN, NPR1, NR1H4, NR4A2, NRAP, NRCAM, NSG1, NTN4, NUDT6, NUTM2D, OBSCN, OCLN, ODAM, OGDHL, OPRK1, OPTN, ORM2, P2RY1, P4HA2, P4HA3, PADI2, PANX2, PAQR8, PARP8, PBXIP1, PCDH19, PCED1B, PDGFRB, PDLIM3, PDZD7, PDZRN4, PECAM1, PEG10, PEX10, PEX11G, PFKFB2, PGC, PGCKA1, PGM5, PHGR1, PIGR, PIK3IP1, PKIB, PLA2G2A, PLA2G2F, PLA2G4D, PLA2G4E, PLA2G5, PLA2G7, PLAAT4, PLCXD3, PLEKHG7, PLEKHH2, PLEKHS1, PLIN1, PLK2, PLOD2, PLSCR1, POF1B, POLR3GL, POU2F3, PPARGC1B, PPFIA2, PPM1N, PPP1R1A, PRAC1, PRKD1, PRSS3, PTGER4, PTPRM, RAET1E, RAI2, RAMP2, RASGEF1B, RASSF10, RBM24, RCAN2, REEP2, REG4, RELB, RFPL2, RGL3, RGMA, RHAG, RHBDL1, RHBDL3, RIIAD1, RNF144B, RNF212, ROBO1, ROS1, RTN1, RUNX1, RXRG, S100A14, S100P, SALL2, SATB1, SCGB1D2, SCGN, SCUBE2, SDK1, SDK2, SDR9C7, SELENBP1, SERPINA4, SERPIND1, SERPINI1, SESN1, SFTPA2, SH3BGR, SH3RF2, SHC2, SHH, SI, SIRPA, SLA2, SLAMF9, SLC13A2, SLC15A2, SLC16A6, SLC1A1, SLC22A11, SLC26A2, SLC2A3, SLC2A5, SLC30A10, SLC30A2, SLC30A3, SLC3A1, SLC45A2, SLC4A10, SLC4A4, SLC5A1, SLC5A4, SLCO2A1, SLPI, SMCO3, SMIM28, SMIM47, SNED1, SNX22, SOBP, SOX2, SP100, SP110, SPACA9, SPARC, SPHK1, SPINK1, SPINK8, SPMAP2, SPRED3, SPTLC3, SSTR5, ST18, ST7, STARD4, STEAP4, STING1, STK32A, STON1, STUM, SUPT3H, SYNGR3, SYT1, SYT9, SYTL2, TAFA2, TBC1D1, TCAF2, TCP11L2, TDRD6, TESC, TESPA1, TFRC, TGM3, TGM4, THBS1, THSD4, TLCD3B, TLCD5, TLR5, TMEM176B, TMEM200A, TMEM45A, TMEM45B, TMEM59L, TMPRSS11F, TMPRSS2, TMPRSS4, TNFAIP3, TNFAIP8, TNFRSF10A, TNFSF10, TNFSF15, TNNT1, TPM2, TRERF1, TRIB1, TRIB2, TRIM29, TRIM54, TRIM63, TSPAN12, TSPAN19, TSPAN5, TTBK1, TTR, TUBA1A, TUBA3D, TXNRD2, UBA7, UBE2L6, UGT2B11, UGT2B15, UGT2B17, UMODL1, UNC80, UPK3A, VPS26B, VWA5B1, WNK4, WNT10B, WNT11, WNT16, WNT2, WNT5A, WNT8B, YPEL3, ZBP1, ZBTB16, ZMAT1, ZNF385B, ZNF761, ZYG11A

Column: pone.0281645.s005.xlsx-Cox_reg_T-stage_Gleason_Exp-SYMBOL
Caption: predictors of risk of disease progression before correction for multiple testing (Tables 1 and **S4**)  Association with progression free survival.(XLSX)  Click here for additional data file
Genes (530): A1CF, ABCA1, ABCC11, ABCC5, ABTB1, ACE, ACP4, ACRBP, ACSL3, ACSM1, ADAM7, ADAMTSL1, ADCY2, ADCY7, ADGRB2, ADGRD1, ADGRF1, ADGRF5, ADGRG6, ADH1C, ADTRP, AFF3, AFP, AGBL1, AGR3, AIFM3, AKR1C3, ALB, ALDH1A3, ALOX12B, ALS2CL, ALX4, AMACR, AMIGO2, AMPH, ANKRD22, APELA, APOH, APOL4, ASIC1, ASPHD2, ASS1, ASZ1, ATOH1, ATOH8, ATP11C, ATP2B4, AZGP1, B3GALT5, B3GNT6, BASP1, BBC3, BCHE, BCL11A, BCORL1, BEAN1, BEX4, BHLHA15, BIRC3, BLNK, BMP2, BNIP5, BTN3A1, BTN3A2, BTN3A3, C10orf143, C12orf60, C14orf93, C16orf89, C17orf113, C1QTNF6, C1orf87, C22orf42, C2CD4C, CA11, CA8, CACNA1S, CALCOCO1, CALHM4, CAMK2N1, CAV1, CCDC160, CCDC28A, CCDC83, CCN5, CCNG2, CCR5, CCT6B, CD109, CD200, CD83, CDC14A, CDH10, CDH17, CDK6, CEACAM1, CEMIP, CFAP251, CIMIP2B, CLU, CNTFR, COL14A1, COL16A1, COL27A1, COL28A1, COL4A3, COXFA4L3, CPED1, CPM, CPNE9, CRISPLD1, CRYM, CST4, CTSF, CXCL11, CXCL8, CYBRD1, CYP4F12, DACH1, DACT2, DAPK2, DBI, DDC, DDIT4, DDN, DHRS2, DHRS9, DIO1, DISP2, DNAI4, DOC2A, DOCK11, DRAM1, DSC1, DUSP5, EAF2, EDN2, EFNB3, EHHADH, ELF5, ELMO1, EMID1, EMP1, EPHB6, ERP27, EVX1, F5, FABP5, FAM229B, FASN, FBN1, FBXO2, FCGBP, FCGRT, FDFT1, FEZ1, FKBP1B, FKBP5, FN1, FNDC11, FOLH1, FOXO4, FREM2, FSD1, GALNT6, GAS2L2, GASK1A, GCNT3, GDAP1L1, GDF15, GIMAP2, GIMAP6, GLS2, GNB4, GNE, GNG2, GP2, GPC6, GPER1, GPR149, GPR162, GPR75, GPR85, GPRC5D, GPX2, GPX3, GRAMD1C, GRB10, GRIA2, GSN, GTF2IRD2B, GUCA2A, H1-2, H2AC6, H2AJ, H2BC11, H2BC21, HABP2, HDAC9, HEG1, HERC3, HES1, HIPK2, HK2, HOXC9, HS3ST3B1, HSD17B14, HTRA1, ID1, ID3, IFITM3, IGFBP3, IHH, IL20RA, IL2RG, INHBA, IRF1, IRF8, ITM2A, IYD, JAK3, KCNA2, KCNAB2, KCNB1, KCNK15, KDELR3, KLHDC8A, KLHL24, KRT14, KRT15, KRT2, KRT36, LAMA1, LAMC2, LASP1, LDAF1, LDLRAD1, LIFR, LIPM, LMNTD1, LMTK1, LRATD1, LRRC2, LRRC36, LRRC4, LRRN1, LRRN2, LRTM2, LTBP1, LTF, LUM, LURAP1L, LUZP2, LYRM9, LYZ, MAB21L4, MAF, MAN1A1, MAP2, MAP3K6, MARCHF11, MATN2, MB, MBOAT2, MCAM, MED12L, MEP1A, MET, MGP, MICAL1, MLIP, MMP10, MR1, MSRB3, MUC13, MUCL1, MXI1, MYH13, MYO1E, MYO7A, MYZAP, N4BP2L1, NAV1, NCAPD3, NECTIN4, NEURL1, NEURL3, NFATC4, NFKB2, NFKBIA, NIPSNAP3B, NNMT, NOS1, NOSTRIN, NPR1, NR1H4, NR4A2, NRAP, NRCAM, NSG1, NTN4, NUDT6, NUTM2D, OBSCN, OCLN, ODAM, OGDHL, OPRK1, OPTN, ORM2, P2RY1, P4HA2, P4HA3, PADI2, PAK6, PANX2, PAQR8, PARP8, PBXIP1, PCDH19, PCED1B, PDGFRB, PDLIM3, PDZD7, PDZRN4, PECAM1, PEG10, PEX10, PEX11G, PFKFB2, PGC, PGCKA1, PGM5, PHGR1, PIGR, PIK3IP1, PKIB, PLA2G2A, PLA2G2F, PLA2G4D, PLA2G4E, PLA2G5, PLA2G7, PLAAT4, PLCXD3, PLEKHG7, PLEKHH2, PLEKHS1, PLIN1, PLK2, PLOD2, PLSCR1, POF1B, POLR3GL, POU2F3, PPARGC1B, PPFIA2, PPM1N, PPP1R1A, PRAC1, PRKD1, PRSS3, PTGER4, PTPRM, RAET1E, RAI2, RAMP2, RASGEF1B, RASSF10, RBM24, RCAN2, REEP2, REG4, RELB, RFLNA, RFPL2, RGL3, RGMA, RHAG, RHBDL1, RHBDL3, RIIAD1, RNF144B, RNF212, ROBO1, ROS1, RTN1, RUNX1, RXRG, S100A14, S100P, SALL2, SATB1, SCGB1D2, SCGN, SCUBE2, SDK1, SDK2, SDR9C7, SELENBP1, SERPINA4, SERPIND1, SERPINI1, SESN1, SFTPA2, SH3BGR, SH3RF2, SHC2, SHH, SI, SIRPA, SLA2, SLAMF9, SLC13A2, SLC15A2, SLC16A6, SLC1A1, SLC22A11, SLC26A2, SLC2A3, SLC2A5, SLC30A10, SLC30A2, SLC30A3, SLC3A1, SLC45A2, SLC4A10, SLC4A4, SLC5A1, SLC5A4, SLCO2A1, SLPI, SMCO3, SMIM28, SNED1, SNX22, SOBP, SOX2, SP100, SP110, SPACA9, SPARC, SPHK1, SPINK1, SPINK8, SPMAP2, SPRED3, SPTLC3, SSTR5, ST18, ST7, STARD4, STEAP4, STING1, STK32A, STON1, STUM, SUPT3H, SYNGR3, SYT1, SYT9, SYTL2, TAFA2, TBC1D1, TCAF2, TCP11L2, TDRD6, TESC, TESPA1, TFRC, TGM3, TGM4, THBS1, THSD4, TLCD3B, TLCD5, TLR5, TMEM176B, TMEM200A, TMEM45A, TMEM45B, TMEM59L, TMPRSS11F, TMPRSS2, TMPRSS4, TNFAIP3, TNFAIP8, TNFRSF10A, TNFSF10, TNFSF15, TNNT1, TPM2, TRERF1, TRIB1, TRIB2, TRIM29, TRIM54, TRIM63, TSPAN12, TSPAN19, TSPAN5, TTBK1, TTR, TUBA1A, TUBA3D, TXNRD2, UBA7, UBE2L6, UGT2B11, UGT2B15, UGT2B17, UMODL1, UNC80, UPK3A, VPS26B, VWA5B1, WNK4, WNT10B, WNT11, WNT16, WNT2, WNT5A, WNT8B, YPEL3, ZBP1, ZBTB16, ZMAT1, ZNF385B, ZNF761, ZYG11A

Column: pone.0281645.s006.xlsx-Exp_cor_with_Gleason_score-ENSEMBL; pone.0281645.s007.xlsx-Exp_cor_with_T-stage-ENSEMBL
Caption: We tested correlation of the expression of each gene with Gleason score and T-stage (**S5**)  Association with Gleason score.(XLSX)  Click here for additional data file
Genes (566): A1CF, ABCA1, ABCC11, ABCC5, ABTB1, ACE, ACP4, ACRBP, ACSL3, ACSM1, ADAM7, ADAMTSL1, ADCY2, ADCY7, ADGRB1, ADGRB2, ADGRD1, ADGRF1, ADGRF5, ADGRG6, ADH1C, ADTRP, AFF3, AFP, AGBL1, AGR3, AIFM3, AKAP6, AKR1C3, ALB, ALDH1A3, ALOX12B, ALS2CL, ALX4, AMACR, AMIGO2, AMPH, ANKRD22, APELA, APOH, APOL4, ARHGAP26, ARMCX4, ASIC1, ASPHD2, ASS1, ASZ1, ATOH1, ATOH8, ATP11C, ATP2B4, AZGP1, B3GALT5, B3GNT6, BASP1, BBC3, BCHE, BCL11A, BCORL1, BEAN1, BEX4, BHLHA15, BIRC3, BLNK, BMP2, BNIP5, BTN3A1, BTN3A2, BTN3A3, C10orf143, C12orf60, C14orf93, C16orf89, C17orf113, C1QTNF6, C1orf87, C22orf42, C2CD4C, CA11, CA8, CACNA1S, CALCOCO1, CALHM4, CAMK2N1, CAV1, CCDC160, CCDC28A, CCDC83, CCN5, CCNG2, CCR5, CCT6B, CD109, CD200, CD83, CDC14A, CDH10, CDH17, CDK6, CEACAM1, CEMIP, CFAP251, CIMIP2B, CLC, CLU, CNTFR, COL14A1, COL16A1, COL17A1, COL27A1, COL28A1, COL4A3, COXFA4L3, CPA6, CPED1, CPM, CPNE8, CPNE9, CRISPLD1, CRYM, CST4, CTSF, CTTNBP2, CXCL11, CXCL8, CYBRD1, CYP4F12, DACH1, DACT2, DAPK2, DBI, DDC, DDIT4, DDN, DHRS2, DHRS9, DIO1, DISP2, DNAI4, DOC2A, DOCK11, DRAM1, DSC1, DUSP5, EAF2, EBP, EDN2, EFNB3, EHHADH, ELF5, ELMO1, EMID1, EMP1, EPHB6, ERG, ERP27, ETV4, EVX1, F5, FABP5, FAM107A, FAM229B, FASN, FBN1, FBXO2, FCGBP, FCGRT, FDFT1, FEZ1, FKBP1B, FKBP5, FN1, FNDC11, FOLH1, FOXO4, FREM2, FSD1, GALNT6, GAS2L2, GASK1A, GCNT3, GCOM1, GDAP1L1, GDF15, GIMAP2, GIMAP6, GLS2, GNB4, GNE, GNG2, GP2, GPC6, GPER1, GPR149, GPR162, GPR75, GPR85, GPRC5D, GPX2, GPX3, GRAMD1C, GRB10, GREM2, GRIA2, GRIP2, GSN, GTF2IRD2B, GUCA2A, H1-2, H2AC6, H2AJ, H2BC11, H2BC21, HABP2, HDAC9, HEG1, HERC3, HES1, HIPK2, HK2, HOXC9, HS3ST3B1, HSD17B14, HTRA1, ID1, ID3, IFITM3, IGFBP3, IGSF23, IHH, IL20RA, IL2RG, INHBA, INSM2, IRF1, IRF8, ITM2A, IYD, JAK3, KCNA2, KCNAB2, KCNB1, KCNK15, KDELR3, KLHDC8A, KLHL24, KRT14, KRT15, KRT2, KRT36, LAMA1, LAMC2, LASP1, LDAF1, LDLRAD1, LIFR, LIPM, LMNTD1, LMTK1, LRATD1, LRRC2, LRRC36, LRRC4, LRRN1, LRRN2, LRTM2, LTBP1, LTF, LUM, LURAP1L, LUZP2, LYPD6B, LYRM9, LYZ, MAB21L4, MAF, MAN1A1, MAP2, MAP3K6, MARCHF11, MATN2, MB, MBOAT2, MCAM, MDGA1, MED12L, MEP1A, MET, MGP, MICAL1, MLIP, MMP10, MR1, MSRB3, MUC13, MUCL1, MXI1, MYH13, MYO1E, MYO7A, MYZAP, N4BP2L1, NAV1, NCAPD3, NECTIN4, NEURL1, NEURL3, NFATC4, NFKB2, NFKBIA, NIPSNAP3B, NNMT, NOS1, NOSTRIN, NPR1, NR1H4, NR4A2, NRAP, NRCAM, NRIP3, NSG1, NTN4, NUDT6, NUTM2D, OBSCN, OCLN, ODAM, OGDHL, OPRK1, OPTN, ORM2, P2RY1, P4HA2, P4HA3, PADI2, PANX2, PAQR8, PARP8, PBXIP1, PCDH19, PCED1B, PDGFRB, PDLIM3, PDZD7, PDZRN4, PECAM1, PEG10, PEX10, PEX11G, PFKFB2, PGC, PGCKA1, PGM5, PHGR1, PIGR, PIK3IP1, PKIB, PLA2G2A, PLA2G2F, PLA2G4D, PLA2G4E, PLA2G5, PLA2G7, PLAAT4, PLCXD3, PLEKHG7, PLEKHH2, PLEKHS1, PLIN1, PLK2, PLOD2, PLSCR1, POF1B, POLR3GL, POU2F3, PPARGC1B, PPFIA2, PPM1N, PPP1R1A, PRAC1, PRKD1, PRSS3, PTGER4, PTPRM, RAET1E, RAI2, RAMP2, RASGEF1B, RASSF10, RBM24, RCAN2, REEP2, REG4, RELB, RFPL2, RGL3, RGMA, RGS10, RHAG, RHBDL1, RHBDL3, RIIAD1, RNF144B, RNF212, ROBO1, ROR2, ROS1, RTN1, RUNX1, RXRG, S100A14, S100P, SALL2, SATB1, SCGB1D2, SCGN, SCUBE2, SDK1, SDK2, SDR9C7, SELENBP1, SEMA3G, SERPINA4, SERPIND1, SERPINI1, SESN1, SFTPA2, SH3BGR, SH3RF2, SHC2, SHH, SI, SIRPA, SLA2, SLAMF9, SLC13A2, SLC15A2, SLC16A6, SLC1A1, SLC22A11, SLC26A2, SLC27A6, SLC2A3, SLC2A5, SLC30A10, SLC30A2, SLC30A3, SLC3A1, SLC45A2, SLC4A10, SLC4A4, SLC5A1, SLC5A4, SLCO2A1, SLPI, SMCO3, SMIM28, SMIM47, SNAI2, SNED1, SNX22, SOBP, SOX2, SP100, SP110, SPACA9, SPARC, SPHK1, SPINK1, SPINK8, SPMAP2, SPRED3, SPTLC3, SSTR5, ST18, ST7, STARD4, STEAP4, STING1, STK32A, STON1, STUM, SULT1C4, SUPT3H, SYNGR3, SYT1, SYT9, SYTL2, SYTL5, TAFA2, TBC1D1, TCAF2, TCP11L2, TDRD6, TESC, TESPA1, TFRC, TGM3, TGM4, THBS1, THSD4, TLCD3B, TLCD5, TLR5, TMEM158, TMEM176B, TMEM200A, TMEM45A, TMEM45B, TMEM59L, TMPRSS11F, TMPRSS2, TMPRSS4, TMTC1, TNFAIP3, TNFAIP8, TNFRSF10A, TNFSF10, TNFSF15, TNNT1, TOX, TPM2, TRERF1, TRIB1, TRIB2, TRIM29, TRIM54, TRIM63, TSPAN12, TSPAN19, TSPAN5, TTBK1, TTR, TUBA1A, TUBA3D, TUBA3E, TUBB4A, TXNRD2, UBA7, UBE2L6, UGT2B11, UGT2B15, UGT2B17, UGT2B28, UMODL1, UNC80, UPK3A, VPS26B, VPS37D, VSTM2L, VWA5B1, WNK4, WNT10B, WNT11, WNT16, WNT2, WNT5A, WNT8B, WWTR1, YPEL3, ZBP1, ZBTB16, ZMAT1, ZNF385B, ZNF761, ZYG11A

Column: pone.0281645.s006.xlsx-Exp_cor_with_Gleason_score-SYMBOL; pone.0281645.s007.xlsx-Exp_cor_with_T-stage-SYMBOL
Caption: We tested correlation of the expression of each gene with Gleason score and T-stage (**S5**)  Association with Gleason score.(XLSX)  Click here for additional data file
Genes (567): A1CF, ABCA1, ABCC11, ABCC5, ABTB1, ACE, ACP4, ACRBP, ACSL3, ACSM1, ADAM7, ADAMTSL1, ADCY2, ADCY7, ADGRB1, ADGRB2, ADGRD1, ADGRF1, ADGRF5, ADGRG6, ADH1C, ADTRP, AFF3, AFP, AGBL1, AGR3, AIFM3, AKAP6, AKR1C3, ALB, ALDH1A3, ALOX12B, ALS2CL, ALX4, AMACR, AMIGO2, AMPH, ANKRD22, APELA, APOH, APOL4, ARHGAP26, ARMCX4, ASIC1, ASPHD2, ASS1, ASZ1, ATOH1, ATOH8, ATP11C, ATP2B4, AZGP1, B3GALT5, B3GNT6, BASP1, BBC3, BCHE, BCL11A, BCORL1, BEAN1, BEX4, BHLHA15, BIRC3, BLNK, BMP2, BNIP5, BTN3A1, BTN3A2, BTN3A3, C10orf143, C12orf60, C14orf93, C16orf89, C17orf113, C1QTNF6, C1orf87, C22orf42, C2CD4C, CA11, CA8, CACNA1S, CALCOCO1, CALHM4, CAMK2N1, CAV1, CCDC160, CCDC28A, CCDC83, CCN5, CCNG2, CCR5, CCT6B, CD109, CD200, CD83, CDC14A, CDH10, CDH17, CDK6, CEACAM1, CEMIP, CFAP251, CIMIP2B, CLC, CLU, CNTFR, COL14A1, COL16A1, COL17A1, COL27A1, COL28A1, COL4A3, COXFA4L3, CPA6, CPED1, CPM, CPNE8, CPNE9, CRISPLD1, CRYM, CST4, CTSF, CTTNBP2, CXCL11, CXCL8, CYBRD1, CYP4F12, DACH1, DACT2, DAPK2, DBI, DDC, DDIT4, DDN, DHRS2, DHRS9, DIO1, DISP2, DNAI4, DOC2A, DOCK11, DRAM1, DSC1, DUSP5, EAF2, EBP, EDN2, EFNB3, EHHADH, ELF5, ELMO1, EMID1, EMP1, EPHB6, ERG, ERP27, ETV4, EVX1, F5, FABP5, FAM107A, FAM229B, FASN, FBN1, FBXO2, FCGBP, FCGRT, FDFT1, FEZ1, FKBP1B, FKBP5, FN1, FNDC11, FOLH1, FOXO4, FREM2, FSD1, GALNT6, GAS2L2, GASK1A, GCNT3, GCOM1, GDAP1L1, GDF15, GIMAP2, GIMAP6, GLS2, GNB4, GNE, GNG2, GP2, GPC6, GPER1, GPR149, GPR162, GPR75, GPR85, GPRC5D, GPX2, GPX3, GRAMD1C, GRB10, GREM2, GRIA2, GRIP2, GSN, GTF2IRD2B, GUCA2A, H1-2, H2AC6, H2AJ, H2BC11, H2BC21, HABP2, HDAC9, HEG1, HERC3, HES1, HIPK2, HK2, HOXC9, HS3ST3B1, HSD17B14, HTRA1, ID1, ID3, IFITM3, IGFBP3, IGSF23, IHH, IL20RA, IL2RG, INHBA, INSM2, IRF1, IRF8, ITM2A, IYD, JAK3, KCNA2, KCNAB2, KCNB1, KCNK15, KDELR3, KLHDC8A, KLHL24, KRT14, KRT15, KRT2, KRT36, LAMA1, LAMC2, LASP1, LDAF1, LDLRAD1, LIFR, LIPM, LMNTD1, LMTK1, LRATD1, LRRC2, LRRC36, LRRC4, LRRN1, LRRN2, LRTM2, LTBP1, LTF, LUM, LURAP1L, LUZP2, LYPD6B, LYRM9, LYZ, MAB21L4, MAF, MAN1A1, MAP2, MAP3K6, MARCHF11, MATN2, MB, MBOAT2, MCAM, MDGA1, MED12L, MEP1A, MET, MGP, MICAL1, MLIP, MMP10, MR1, MSRB3, MUC13, MUCL1, MXI1, MYH13, MYO1E, MYO7A, MYZAP, N4BP2L1, NAV1, NCAPD3, NECTIN4, NEURL1, NEURL3, NFATC4, NFKB2, NFKBIA, NIPSNAP3B, NNMT, NOS1, NOSTRIN, NPR1, NR1H4, NR4A2, NRAP, NRCAM, NRIP3, NSG1, NTN4, NUDT6, NUTM2D, OBSCN, OCLN, ODAM, OGDHL, OPRK1, OPTN, ORM2, P2RY1, P4HA2, P4HA3, PADI2, PAK6, PANX2, PAQR8, PARP8, PBXIP1, PCDH19, PCED1B, PDGFRB, PDLIM3, PDZD7, PDZRN4, PECAM1, PEG10, PEX10, PEX11G, PFKFB2, PGC, PGCKA1, PGM5, PHGR1, PIGR, PIK3IP1, PKIB, PLA2G2A, PLA2G2F, PLA2G4D, PLA2G4E, PLA2G5, PLA2G7, PLAAT4, PLCXD3, PLEKHG7, PLEKHH2, PLEKHS1, PLIN1, PLK2, PLOD2, PLSCR1, POF1B, POLR3GL, POU2F3, PPARGC1B, PPFIA2, PPM1N, PPP1R1A, PRAC1, PRKD1, PRSS3, PTGER4, PTPRM, RAET1E, RAI2, RAMP2, RASGEF1B, RASSF10, RBM24, RCAN2, REEP2, REG4, RELB, RFLNA, RFPL2, RGL3, RGMA, RGS10, RHAG, RHBDL1, RHBDL3, RIIAD1, RNF144B, RNF212, ROBO1, ROR2, ROS1, RTN1, RUNX1, RXRG, S100A14, S100P, SALL2, SATB1, SCGB1D2, SCGN, SCUBE2, SDK1, SDK2, SDR9C7, SELENBP1, SEMA3G, SERPINA4, SERPIND1, SERPINI1, SESN1, SFTPA2, SH3BGR, SH3RF2, SHC2, SHH, SI, SIRPA, SLA2, SLAMF9, SLC13A2, SLC15A2, SLC16A6, SLC1A1, SLC22A11, SLC26A2, SLC27A6, SLC2A3, SLC2A5, SLC30A10, SLC30A2, SLC30A3, SLC3A1, SLC45A2, SLC4A10, SLC4A4, SLC5A1, SLC5A4, SLCO2A1, SLPI, SMCO3, SMIM28, SNAI2, SNED1, SNX22, SOBP, SOX2, SP100, SP110, SPACA9, SPARC, SPHK1, SPINK1, SPINK8, SPMAP2, SPRED3, SPTLC3, SSTR5, ST18, ST7, STARD4, STEAP4, STING1, STK32A, STON1, STUM, SULT1C4, SUPT3H, SYNGR3, SYT1, SYT9, SYTL2, SYTL5, TAFA2, TBC1D1, TCAF2, TCP11L2, TDRD6, TESC, TESPA1, TFRC, TGM3, TGM4, THBS1, THSD4, TLCD3B, TLCD5, TLR5, TMEM158, TMEM176B, TMEM200A, TMEM45A, TMEM45B, TMEM59L, TMPRSS11F, TMPRSS2, TMPRSS4, TMTC1, TNFAIP3, TNFAIP8, TNFRSF10A, TNFSF10, TNFSF15, TNNT1, TOX, TPM2, TRERF1, TRIB1, TRIB2, TRIM29, TRIM54, TRIM63, TSPAN12, TSPAN19, TSPAN5, TTBK1, TTR, TUBA1A, TUBA3D, TUBA3E, TUBB4A, TXNRD2, UBA7, UBE2L6, UGT2B11, UGT2B15, UGT2B17, UGT2B28, UMODL1, UNC80, UPK3A, VPS26B, VPS37D, VSTM2L, VWA5B1, WNK4, WNT10B, WNT11, WNT16, WNT2, WNT5A, WNT8B, WWTR1, YPEL3, ZBP1, ZBTB16, ZMAT1, ZNF385B, ZNF761, ZYG11A

Column: pone.0281645.s004.xlsx-AR_as_adaptive_as_maint-Significant_genes
Caption: were dominated with hormone/steroid metabolism, immune system and lipid metabolism related pathways (S2 and **S3**)  KEGG enrichments.(XLSX)  Click here for additional data file
Genes (5): ADCY2, AKR1C3, CYBRD1, GPX3, SHH
